Source: Rummagene, which extracts columns of genes from supplementary tables. Genes are given as human symbols even where the study used another organism, and not in the table's order.

Genes (6): MYH13, NHEJ1, POF1B, RMND5B, SDF2L1, TNKS2
Column: 41540_2019_90_MOESM4_ESM.xlsx-BRCA_GeneSets-Unnamed_1274
Caption: of the data, the clusters of co-expression (subsequently referred to as modules, Supplemental Table **2**)  Supplemental Table 2

Genes (5): MYH14, NHLH1, POLD4, SDHAF3, TOMM70
Column: 41540_2019_90_MOESM4_ESM.xlsx-BRCA_GeneSets-Unnamed_1275
Caption: of the data, the clusters of co-expression (subsequently referred to as modules, Supplemental Table **2**)  Supplemental Table 2

Genes (6): MYH15, NHLH2, POMGNT1, RNASE4, SDHB, TOPBP1
Column: 41540_2019_90_MOESM4_ESM.xlsx-BRCA_GeneSets-Unnamed_1276
Caption: of the data, the clusters of co-expression (subsequently referred to as modules, Supplemental Table **2**)  Supplemental Table 2

Genes (6): MYL1, NIPAL2, PON2, RND1, SEC11C, TP53BP1
Column: 41540_2019_90_MOESM4_ESM.xlsx-BRCA_GeneSets-Unnamed_1277
Caption: of the data, the clusters of co-expression (subsequently referred to as modules, Supplemental Table **2**)  Supplemental Table 2

Genes (6): MYL2, NIPSNAP3B, PON3, RNF4, SEC22A, TPRKB
Column: 41540_2019_90_MOESM4_ESM.xlsx-BRCA_GeneSets-Unnamed_1278
Caption: of the data, the clusters of co-expression (subsequently referred to as modules, Supplemental Table **2**)  Supplemental Table 2

Genes (6): MYL3, NKX2-1, POTEM, RNF43, SEC23IP, TRAM1L1
Column: 41540_2019_90_MOESM4_ESM.xlsx-BRCA_GeneSets-Unnamed_1279
Caption: of the data, the clusters of co-expression (subsequently referred to as modules, Supplemental Table **2**)  Supplemental Table 2

Genes (5): MYL10, NKX2-5, RNF44, SEC24A, TRAPPC2
Column: 41540_2019_90_MOESM4_ESM.xlsx-BRCA_GeneSets-Unnamed_1280
Caption: of the data, the clusters of co-expression (subsequently referred to as modules, Supplemental Table **2**)  Supplemental Table 2

Genes (6): MYL11, NKX2-8, PPDPF, RNF103, SEC24B, TRAPPC2B
Column: 41540_2019_90_MOESM4_ESM.xlsx-BRCA_GeneSets-Unnamed_1281
Caption: of the data, the clusters of co-expression (subsequently referred to as modules, Supplemental Table **2**)  Supplemental Table 2

Genes (6): MYO1A, NLGN3, PPDPFL, ROBO2, SEC24D, TRAPPC11
Column: 41540_2019_90_MOESM4_ESM.xlsx-BRCA_GeneSets-Unnamed_1282
Caption: of the data, the clusters of co-expression (subsequently referred to as modules, Supplemental Table **2**)  Supplemental Table 2

Genes (6): MYO1C, NLGN4Y, PPIP5K1, ROPN1L, SEC61B, TRAPPC13
Column: 41540_2019_90_MOESM4_ESM.xlsx-BRCA_GeneSets-Unnamed_1283
Caption: of the data, the clusters of co-expression (subsequently referred to as modules, Supplemental Table **2**)  Supplemental Table 2

Genes (6): MYO3A, NLRP8, PPM1H, RORC, SEC62, TRIAP1
Column: 41540_2019_90_MOESM4_ESM.xlsx-BRCA_GeneSets-Unnamed_1284
Caption: of the data, the clusters of co-expression (subsequently referred to as modules, Supplemental Table **2**)  Supplemental Table 2

Genes (6): MYO7B, NMBR, PPM1J, RP1, SECISBP2L, TRIM6-TRIM34
Column: 41540_2019_90_MOESM4_ESM.xlsx-BRCA_GeneSets-Unnamed_1285
Caption: of the data, the clusters of co-expression (subsequently referred to as modules, Supplemental Table **2**)  Supplemental Table 2

Genes (6): MYO15A, NOL6, PPP1R3C, RPGRIP1L, SELENOF, TRIM23
Column: 41540_2019_90_MOESM4_ESM.xlsx-BRCA_GeneSets-Unnamed_1286
Caption: of the data, the clusters of co-expression (subsequently referred to as modules, Supplemental Table **2**)  Supplemental Table 2

Genes (5): MYO16, PPP1R13B, RPH3AL, SENP2, TRIM33
Column: 41540_2019_90_MOESM4_ESM.xlsx-BRCA_GeneSets-Unnamed_1287
Caption: of the data, the clusters of co-expression (subsequently referred to as modules, Supplemental Table **2**)  Supplemental Table 2

Genes (5): MYOD1, NOS1, PPP1R26, SENP5, TRIM44
Column: 41540_2019_90_MOESM4_ESM.xlsx-BRCA_GeneSets-Unnamed_1288
Caption: of the data, the clusters of co-expression (subsequently referred to as modules, Supplemental Table **2**)  Supplemental Table 2

Genes (6): MYOG, NOS2, PPP1R36, RREB1, SENP7, TRIP4
Column: 41540_2019_90_MOESM4_ESM.xlsx-BRCA_GeneSets-Unnamed_1289
Caption: of the data, the clusters of co-expression (subsequently referred to as modules, Supplemental Table **2**)  Supplemental Table 2

Genes (6): METTL25B, MYOZ1, NOVA2, PPP2R2C, SENP8, TRIP12
Column: 41540_2019_90_MOESM4_ESM.xlsx-BRCA_GeneSets-Unnamed_1290
Caption: of the data, the clusters of co-expression (subsequently referred to as modules, Supplemental Table **2**)  Supplemental Table 2

Genes (5): MYOZ2, NOX1, PPP4R4, RSPH1, TRMT10A
Column: 41540_2019_90_MOESM4_ESM.xlsx-BRCA_GeneSets-Unnamed_1291
Caption: of the data, the clusters of co-expression (subsequently referred to as modules, Supplemental Table **2**)  Supplemental Table 2

Genes (6): MYT1, NOX3, PREX1, RSPH4A, SERF1B, TRMT10C
Column: 41540_2019_90_MOESM4_ESM.xlsx-BRCA_GeneSets-Unnamed_1292
Caption: of the data, the clusters of co-expression (subsequently referred to as modules, Supplemental Table **2**)  Supplemental Table 2

Genes (6): N4BP1, NPAP1, PRKAB1, RTN2, SERINC5, TRNT1
Column: 41540_2019_90_MOESM4_ESM.xlsx-BRCA_GeneSets-Unnamed_1294
Caption: of the data, the clusters of co-expression (subsequently referred to as modules, Supplemental Table **2**)  Supplemental Table 2

Genes (6): NAA11, NPAS3, PRKAR2B, RTN4RL1, SERP1, TRPM7
Column: 41540_2019_90_MOESM4_ESM.xlsx-BRCA_GeneSets-Unnamed_1295
Caption: of the data, the clusters of co-expression (subsequently referred to as modules, Supplemental Table **2**)  Supplemental Table 2

Genes (6): NAAA, NPBWR2, PRLR, RUFY1, SERPINB1, TRUB1
Column: 41540_2019_90_MOESM4_ESM.xlsx-BRCA_GeneSets-Unnamed_1296
Caption: of the data, the clusters of co-expression (subsequently referred to as modules, Supplemental Table **2**)  Supplemental Table 2

Genes (5): NPFFR1, PRODH, RXRA, SERPINI1, TSC22D2
Column: 41540_2019_90_MOESM4_ESM.xlsx-BRCA_GeneSets-Unnamed_1297
Caption: of the data, the clusters of co-expression (subsequently referred to as modules, Supplemental Table **2**)  Supplemental Table 2

Genes (5): NAT8, NPHS2, PROM2, SERTAD2, TSG101
Column: 41540_2019_90_MOESM4_ESM.xlsx-BRCA_GeneSets-Unnamed_1298
Caption: of the data, the clusters of co-expression (subsequently referred to as modules, Supplemental Table **2**)  Supplemental Table 2

Genes (5): NPPA, PRPF40B, S100A14, SETD7, TSN
Column: 41540_2019_90_MOESM4_ESM.xlsx-BRCA_GeneSets-Unnamed_1299
Caption: of the data, the clusters of co-expression (subsequently referred to as modules, Supplemental Table **2**)  Supplemental Table 2

Genes (6): ASPNAT, NPVF, PRR15, S100A16, SETD9, TSPAN3
Column: 41540_2019_90_MOESM4_ESM.xlsx-BRCA_GeneSets-Unnamed_1300
Caption: of the data, the clusters of co-expression (subsequently referred to as modules, Supplemental Table **2**)  Supplemental Table 2

Genes (6): NCAM1, NPY, PRR15L, S100P, SETMAR, TSPAN5
Column: 41540_2019_90_MOESM4_ESM.xlsx-BRCA_GeneSets-Unnamed_1301
Caption: of the data, the clusters of co-expression (subsequently referred to as modules, Supplemental Table **2**)  Supplemental Table 2

Genes (5): IFT70A, NCAM2, NPY2R, PRR36, SALL2
Column: 41540_2019_90_MOESM4_ESM.xlsx-BRCA_GeneSets-Unnamed_1302
Caption: of the data, the clusters of co-expression (subsequently referred to as modules, Supplemental Table **2**)  Supplemental Table 2

Genes (6): NCR1, NPY5R, PRRT2, SAMD15, SFPQ, TTC33
Column: 41540_2019_90_MOESM4_ESM.xlsx-BRCA_GeneSets-Unnamed_1304
Caption: of the data, the clusters of co-expression (subsequently referred to as modules, Supplemental Table **2**)  Supplemental Table 2

Genes (5): NCR2, PRRT3, SASH1, SFR1, SKIC3
Column: 41540_2019_90_MOESM4_ESM.xlsx-BRCA_GeneSets-Unnamed_1305
Caption: of the data, the clusters of co-expression (subsequently referred to as modules, Supplemental Table **2**)  Supplemental Table 2

Genes (5): NR0B1, PRSS50, SAXO1, SGMS1, TUBGCP5
Column: 41540_2019_90_MOESM4_ESM.xlsx-BRCA_GeneSets-Unnamed_1306
Caption: of the data, the clusters of co-expression (subsequently referred to as modules, Supplemental Table **2**)  Supplemental Table 2

Genes (6): NDST3, NR0B2, PSD3, SAXO2, SGPP1, TVP23C
Column: 41540_2019_90_MOESM4_ESM.xlsx-BRCA_GeneSets-Unnamed_1307
Caption: of the data, the clusters of co-expression (subsequently referred to as modules, Supplemental Table **2**)  Supplemental Table 2

Genes (6): NDST4, NR1D1, PSD4, SBSPON, SH3BGR, TWF1
Column: 41540_2019_90_MOESM4_ESM.xlsx-BRCA_GeneSets-Unnamed_1308
Caption: of the data, the clusters of co-expression (subsequently referred to as modules, Supplemental Table **2**)  Supplemental Table 2

Genes (5): NEB, NR1H4, SC5D, SH3GLB1, TXLNB
Column: 41540_2019_90_MOESM4_ESM.xlsx-BRCA_GeneSets-Unnamed_1309
Caption: of the data, the clusters of co-expression (subsequently referred to as modules, Supplemental Table **2**)  Supplemental Table 2

Genes (6): NECAB2, NR1I2, PTGER3, SCCPDH, SHOC2, TXNDC9
Column: 41540_2019_90_MOESM4_ESM.xlsx-BRCA_GeneSets-Unnamed_1310
Caption: of the data, the clusters of co-expression (subsequently referred to as modules, Supplemental Table **2**)  Supplemental Table 2

Genes (6): NEFL, NR1I3, PTK6, SCGB1D1, SIKE1, UBA5
Column: 41540_2019_90_MOESM4_ESM.xlsx-BRCA_GeneSets-Unnamed_1311
Caption: of the data, the clusters of co-expression (subsequently referred to as modules, Supplemental Table **2**)  Supplemental Table 2

Genes (6): NELL1, NR4A3, PTP4A2, SCGB1D2, SIN3A, UBE2A
Column: 41540_2019_90_MOESM4_ESM.xlsx-BRCA_GeneSets-Unnamed_1312
Caption: of the data, the clusters of co-expression (subsequently referred to as modules, Supplemental Table **2**)  Supplemental Table 2

Genes (6): NEU2, NR6A1, PTPN13, SCGB2A1, SIRT1, UBE2B
Column: 41540_2019_90_MOESM4_ESM.xlsx-BRCA_GeneSets-Unnamed_1313
Caption: of the data, the clusters of co-expression (subsequently referred to as modules, Supplemental Table **2**)  Supplemental Table 2

Genes (6): NEU3, NRAP, PTPRN2, SCGB2A2, SKIL, UBE2D1
Column: 41540_2019_90_MOESM4_ESM.xlsx-BRCA_GeneSets-Unnamed_1314
Caption: of the data, the clusters of co-expression (subsequently referred to as modules, Supplemental Table **2**)  Supplemental Table 2

Genes (6): MTREX, NEUROD1, NRCAM, PTPRT, SCGB2B2, UBE2D2
Column: 41540_2019_90_MOESM4_ESM.xlsx-BRCA_GeneSets-Unnamed_1315
Caption: of the data, the clusters of co-expression (subsequently referred to as modules, Supplemental Table **2**)  Supplemental Table 2

Genes (6): NEUROD2, NRG1, PTRH1, SCGB3A1, SKP1, UBE2D3
Column: 41540_2019_90_MOESM4_ESM.xlsx-BRCA_GeneSets-Unnamed_1316
Caption: of the data, the clusters of co-expression (subsequently referred to as modules, Supplemental Table **2**)  Supplemental Table 2

Genes (6): NEUROD4, NSUN7, PUDP, SCGN, SLC3A1, UBE2E1
Column: 41540_2019_90_MOESM4_ESM.xlsx-BRCA_GeneSets-Unnamed_1317
Caption: of the data, the clusters of co-expression (subsequently referred to as modules, Supplemental Table **2**)  Supplemental Table 2

Genes (6): NEUROD6, NTNG1, PVALB, SCNN1A, SLC5A3, UBE2K
Column: 41540_2019_90_MOESM4_ESM.xlsx-BRCA_GeneSets-Unnamed_1318
Caption: of the data, the clusters of co-expression (subsequently referred to as modules, Supplemental Table **2**)  Supplemental Table 2

Genes (6): NEUROG1, NTRK3, PXMP4, SCUBE2, SLC10A7, UBE2N
Column: 41540_2019_90_MOESM4_ESM.xlsx-BRCA_GeneSets-Unnamed_1319
Caption: of the data, the clusters of co-expression (subsequently referred to as modules, Supplemental Table **2**)  Supplemental Table 2

Genes (5): NEUROG2, NTS, SDC4, SLC22A15, UBE2Q2
Column: 41540_2019_90_MOESM4_ESM.xlsx-BRCA_GeneSets-Unnamed_1320
Caption: of the data, the clusters of co-expression (subsequently referred to as modules, Supplemental Table **2**)  Supplemental Table 2

Genes (6): NFE2, NTSR1, PYCARD, SDR16C5, SLC25A5, UBE3A
Column: 41540_2019_90_MOESM4_ESM.xlsx-BRCA_GeneSets-Unnamed_1321
Caption: of the data, the clusters of co-expression (subsequently referred to as modules, Supplemental Table **2**)  Supplemental Table 2

Genes (5): NHEJ1, NTSR2, SEC14L2, SLC25A14, UBE3B
Column: 41540_2019_90_MOESM4_ESM.xlsx-BRCA_GeneSets-Unnamed_1322
Caption: of the data, the clusters of co-expression (subsequently referred to as modules, Supplemental Table **2**)  Supplemental Table 2

Genes (6): NHLH1, NUDT7, PYDC1, SEC16A, SLC25A24, UBL7
Column: 41540_2019_90_MOESM4_ESM.xlsx-BRCA_GeneSets-Unnamed_1323
Caption: of the data, the clusters of co-expression (subsequently referred to as modules, Supplemental Table **2**)  Supplemental Table 2

Genes (6): NHLH2, NXF2, QDPR, SEC16B, SLC25A43, UBQLN2
Column: 41540_2019_90_MOESM4_ESM.xlsx-BRCA_GeneSets-Unnamed_1324
Caption: of the data, the clusters of co-expression (subsequently referred to as modules, Supplemental Table **2**)  Supplemental Table 2

Genes (5): NIPAL2, QSOX1, SELENBP1, SLC25A46, UBR1
Column: 41540_2019_90_MOESM4_ESM.xlsx-BRCA_GeneSets-Unnamed_1325
Caption: of the data, the clusters of co-expression (subsequently referred to as modules, Supplemental Table **2**)  Supplemental Table 2

Genes (6): NIPSNAP3B, NXF3, RAB3B, SEMA3C, SLC30A5, UBR3
Column: 41540_2019_90_MOESM4_ESM.xlsx-BRCA_GeneSets-Unnamed_1326
Caption: of the data, the clusters of co-expression (subsequently referred to as modules, Supplemental Table **2**)  Supplemental Table 2

Genes (6): NKX2-1, NXPE4, RAB3D, SEMA3F, SLC30A7, UBTD2
Column: 41540_2019_90_MOESM4_ESM.xlsx-BRCA_GeneSets-Unnamed_1327
Caption: of the data, the clusters of co-expression (subsequently referred to as modules, Supplemental Table **2**)  Supplemental Table 2

Genes (6): NKX2-5, NYX, RAB3IP, SEMA4B, SLC30A9, UEVLD
Column: 41540_2019_90_MOESM4_ESM.xlsx-BRCA_GeneSets-Unnamed_1328
Caption: of the data, the clusters of co-expression (subsequently referred to as modules, Supplemental Table **2**)  Supplemental Table 2

Genes (6): NLGN4Y, OCM2, RAB15, SERINC3, SLC35A5, UMAD1
Column: 41540_2019_90_MOESM4_ESM.xlsx-BRCA_GeneSets-Unnamed_1331
Caption: of the data, the clusters of co-expression (subsequently referred to as modules, Supplemental Table **2**)  Supplemental Table 2

Genes (6): NLRP8, ODAM, RAB17, SERP2, SLC35D1, UMPS
Column: 41540_2019_90_MOESM4_ESM.xlsx-BRCA_GeneSets-Unnamed_1332
Caption: of the data, the clusters of co-expression (subsequently referred to as modules, Supplemental Table **2**)  Supplemental Table 2

Genes (5): NMBR, ODF1, SERPINA1, SLC38A9, UNC45A
Column: 41540_2019_90_MOESM4_ESM.xlsx-BRCA_GeneSets-Unnamed_1333
Caption: of the data, the clusters of co-expression (subsequently referred to as modules, Supplemental Table **2**)  Supplemental Table 2

Genes (6): NOL6, OLAH, RAB27B, SERPINA3, SLC44A3, UNC50
Column: 41540_2019_90_MOESM4_ESM.xlsx-BRCA_GeneSets-Unnamed_1334
Caption: of the data, the clusters of co-expression (subsequently referred to as modules, Supplemental Table **2**)  Supplemental Table 2

Genes (5): OLFM3, RAB28, SERPINA5, SLF1, UNC119B
Column: 41540_2019_90_MOESM4_ESM.xlsx-BRCA_GeneSets-Unnamed_1335
Caption: of the data, the clusters of co-expression (subsequently referred to as modules, Supplemental Table **2**)  Supplemental Table 2

Genes (6): NOS1, OLIG2, RAB30, SERPINA6, SLITRK2, UPRT
Column: 41540_2019_90_MOESM4_ESM.xlsx-BRCA_GeneSets-Unnamed_1336
Caption: of the data, the clusters of co-expression (subsequently referred to as modules, Supplemental Table **2**)  Supplemental Table 2

Genes (6): NOS2, OMP, RAB38, SERPINB6, SLK, UQCRFS1
Column: 41540_2019_90_MOESM4_ESM.xlsx-BRCA_GeneSets-Unnamed_1337
Caption: of the data, the clusters of co-expression (subsequently referred to as modules, Supplemental Table **2**)  Supplemental Table 2

Genes (6): NOVA2, ONECUT1, RABEP1, SERPINC1, SLTM, USO1
Column: 41540_2019_90_MOESM4_ESM.xlsx-BRCA_GeneSets-Unnamed_1338
Caption: of the data, the clusters of co-expression (subsequently referred to as modules, Supplemental Table **2**)  Supplemental Table 2

Genes (6): NOX1, OPCML, RAD51B, SERTAD3, SLU7, USP3
Column: 41540_2019_90_MOESM4_ESM.xlsx-BRCA_GeneSets-Unnamed_1339
Caption: of the data, the clusters of co-expression (subsequently referred to as modules, Supplemental Table **2**)  Supplemental Table 2

Genes (6): NOX3, OPHN1, RADIL, SFT2D3, SMAD1, USP8
Column: 41540_2019_90_MOESM4_ESM.xlsx-BRCA_GeneSets-Unnamed_1340
Caption: of the data, the clusters of co-expression (subsequently referred to as modules, Supplemental Table **2**)  Supplemental Table 2

Genes (5): OPN1MW3, RAI1, SFTPD, SMAD5, USP16
Column: 41540_2019_90_MOESM4_ESM.xlsx-BRCA_GeneSets-Unnamed_1341
Caption: of the data, the clusters of co-expression (subsequently referred to as modules, Supplemental Table **2**)  Supplemental Table 2

Genes (6): NPAP1, OPN1SW, RAI2, SFXN1, SMARCA5, USP25
Column: 41540_2019_90_MOESM4_ESM.xlsx-BRCA_GeneSets-Unnamed_1342
Caption: of the data, the clusters of co-expression (subsequently referred to as modules, Supplemental Table **2**)  Supplemental Table 2

Genes (6): NPAS3, OPRD1, RALGAPA2, SFXN2, SMARCAD1, USP30
Column: 41540_2019_90_MOESM4_ESM.xlsx-BRCA_GeneSets-Unnamed_1343
Caption: of the data, the clusters of co-expression (subsequently referred to as modules, Supplemental Table **2**)  Supplemental Table 2

Genes (6): NPBWR2, OPRK1, RALGPS1, SFXN5, SMC3, USP33
Column: 41540_2019_90_MOESM4_ESM.xlsx-BRCA_GeneSets-Unnamed_1344
Caption: of the data, the clusters of co-expression (subsequently referred to as modules, Supplemental Table **2**)  Supplemental Table 2

Genes (5): NPFFR1, OPRM1, SGSM1, SMC5, USP38
Column: 41540_2019_90_MOESM4_ESM.xlsx-BRCA_GeneSets-Unnamed_1345
Caption: of the data, the clusters of co-expression (subsequently referred to as modules, Supplemental Table **2**)  Supplemental Table 2

Genes (5): NPHS2, OR1A1, RAMP1, SH2D4A, USP53
Column: 41540_2019_90_MOESM4_ESM.xlsx-BRCA_GeneSets-Unnamed_1346
Caption: of the data, the clusters of co-expression (subsequently referred to as modules, Supplemental Table **2**)  Supplemental Table 2

Genes (6): NPPA, OR1A2, RANBP3L, SH3BGRL, SMIM15, UTP3
Column: 41540_2019_90_MOESM4_ESM.xlsx-BRCA_GeneSets-Unnamed_1347
Caption: of the data, the clusters of co-expression (subsequently referred to as modules, Supplemental Table **2**)  Supplemental Table 2

Genes (6): NPVF, OR1D2, RAP1GAP, SH3BP4, SMIM30, UTP14A
Column: 41540_2019_90_MOESM4_ESM.xlsx-BRCA_GeneSets-Unnamed_1348
Caption: of the data, the clusters of co-expression (subsequently referred to as modules, Supplemental Table **2**)  Supplemental Table 2

Genes (6): NPY2R, OR1E1, RASEF, SH3GLB2, SMNDC1, UTP15
Column: 41540_2019_90_MOESM4_ESM.xlsx-BRCA_GeneSets-Unnamed_1350
Caption: of the data, the clusters of co-expression (subsequently referred to as modules, Supplemental Table **2**)  Supplemental Table 2

Genes (5): OR1E2, RASSF6, SH3RF1, SNAP23, VAMP3
Column: 41540_2019_90_MOESM4_ESM.xlsx-BRCA_GeneSets-Unnamed_1351
Caption: of the data, the clusters of co-expression (subsequently referred to as modules, Supplemental Table **2**)  Supplemental Table 2

Genes (6): NPY5R, OR1F1, RBBP7, SHC2, SNAPC5, VAMP7
Column: 41540_2019_90_MOESM4_ESM.xlsx-BRCA_GeneSets-Unnamed_1352
Caption: of the data, the clusters of co-expression (subsequently referred to as modules, Supplemental Table **2**)  Supplemental Table 2

Genes (5): NR0B1, OR1G1, RBKS, SHROOM2, VDAC1
Column: 41540_2019_90_MOESM4_ESM.xlsx-BRCA_GeneSets-Unnamed_1354
Caption: of the data, the clusters of co-expression (subsequently referred to as modules, Supplemental Table **2**)  Supplemental Table 2

Genes (5): NR1D1, OR2C1, RBM11, SIAE, VEGFA
Column: 41540_2019_90_MOESM4_ESM.xlsx-BRCA_GeneSets-Unnamed_1356
Caption: of the data, the clusters of co-expression (subsequently referred to as modules, Supplemental Table **2**)  Supplemental Table 2

Genes (5): NR1H4, OR2F2, RBM24, SIAH2, VEZT
Column: 41540_2019_90_MOESM4_ESM.xlsx-BRCA_GeneSets-Unnamed_1357
Caption: of the data, the clusters of co-expression (subsequently referred to as modules, Supplemental Table **2**)  Supplemental Table 2

Genes (6): NR1I3, OR2H1, RBP2, SIGLEC15, SNRNP27, VPS26A
Column: 41540_2019_90_MOESM4_ESM.xlsx-BRCA_GeneSets-Unnamed_1359
Caption: of the data, the clusters of co-expression (subsequently referred to as modules, Supplemental Table **2**)  Supplemental Table 2

Genes (6): NR4A3, OR2H2, RBPJ, SLC1A1, SNRNP40, VPS29
Column: 41540_2019_90_MOESM4_ESM.xlsx-BRCA_GeneSets-Unnamed_1360
Caption: of the data, the clusters of co-expression (subsequently referred to as modules, Supplemental Table **2**)  Supplemental Table 2

Genes (6): NR6A1, OR2J2, REEP1, SLC1A2, SNRPF, VPS33A
Column: 41540_2019_90_MOESM4_ESM.xlsx-BRCA_GeneSets-Unnamed_1361
Caption: of the data, the clusters of co-expression (subsequently referred to as modules, Supplemental Table **2**)  Supplemental Table 2

Genes (6): NRAP, OR2J3, REEP6, SLC1A4, SNUPN, VPS41
Column: 41540_2019_90_MOESM4_ESM.xlsx-BRCA_GeneSets-Unnamed_1362
Caption: of the data, the clusters of co-expression (subsequently referred to as modules, Supplemental Table **2**)  Supplemental Table 2

Genes (5): NRCAM, OR2S2, RELL1, SLC2A4RG, SNX1
Column: 41540_2019_90_MOESM4_ESM.xlsx-BRCA_GeneSets-Unnamed_1363
Caption: of the data, the clusters of co-expression (subsequently referred to as modules, Supplemental Table **2**)  Supplemental Table 2

Genes (5): NRG1, REPS2, SLC2A10, SNX2, WAPL
Column: 41540_2019_90_MOESM4_ESM.xlsx-BRCA_GeneSets-Unnamed_1364
Caption: of the data, the clusters of co-expression (subsequently referred to as modules, Supplemental Table **2**)  Supplemental Table 2

Genes (6): NRL, OR3A2, RERG, SLC4A7, SNX3, WASHC2A
Column: 41540_2019_90_MOESM4_ESM.xlsx-BRCA_GeneSets-Unnamed_1365
Caption: of the data, the clusters of co-expression (subsequently referred to as modules, Supplemental Table **2**)  Supplemental Table 2

Genes (6): NSUN7, OR3A3, RET, SLC4A8, SNX4, WASHC2C
Column: 41540_2019_90_MOESM4_ESM.xlsx-BRCA_GeneSets-Unnamed_1366
Caption: of the data, the clusters of co-expression (subsequently referred to as modules, Supplemental Table **2**)  Supplemental Table 2

Genes (6): NTNG1, OR5I1, RETREG1, SLC5A10, SNX6, WASHC3
Column: 41540_2019_90_MOESM4_ESM.xlsx-BRCA_GeneSets-Unnamed_1367
Caption: of the data, the clusters of co-expression (subsequently referred to as modules, Supplemental Table **2**)  Supplemental Table 2

Genes (6): NTRK3, OR5V1, RETSAT, SLC7A2, SNX13, WASHC4
Column: 41540_2019_90_MOESM4_ESM.xlsx-BRCA_GeneSets-Unnamed_1368
Caption: of the data, the clusters of co-expression (subsequently referred to as modules, Supplemental Table **2**)  Supplemental Table 2

Genes (5): NTS, OR6A2, SLC7A8, SNX24, WBP1L
Column: 41540_2019_90_MOESM4_ESM.xlsx-BRCA_GeneSets-Unnamed_1369
Caption: of the data, the clusters of co-expression (subsequently referred to as modules, Supplemental Table **2**)  Supplemental Table 2

Genes (6): NTSR1, OR7A5, RGL2, SLC7A13, SOD1, WBP11
Column: 41540_2019_90_MOESM4_ESM.xlsx-BRCA_GeneSets-Unnamed_1370
Caption: of the data, the clusters of co-expression (subsequently referred to as modules, Supplemental Table **2**)  Supplemental Table 2

Genes (6): NHERF1, NTSR2, OR7A17, RGMB, SP3, WDR5B
Column: 41540_2019_90_MOESM4_ESM.xlsx-BRCA_GeneSets-Unnamed_1371
Caption: of the data, the clusters of co-expression (subsequently referred to as modules, Supplemental Table **2**)  Supplemental Table 2

Genes (6): NUDT7, OR7C1, RGS8, SLC10A4, SPART, WDR33
Column: 41540_2019_90_MOESM4_ESM.xlsx-BRCA_GeneSets-Unnamed_1372
Caption: of the data, the clusters of co-expression (subsequently referred to as modules, Supplemental Table **2**)  Supplemental Table 2

Genes (6): NXF2, OR7C2, RGS12, SLC12A2, SPAST, WDR35
Column: 41540_2019_90_MOESM4_ESM.xlsx-BRCA_GeneSets-Unnamed_1373
Caption: of the data, the clusters of co-expression (subsequently referred to as modules, Supplemental Table **2**)  Supplemental Table 2

Genes (5): AFG2B, NXF3, RHBDL1, SLC16A6, WDR41
Column: 41540_2019_90_MOESM4_ESM.xlsx-BRCA_GeneSets-Unnamed_1375
Caption: of the data, the clusters of co-expression (subsequently referred to as modules, Supplemental Table **2**)  Supplemental Table 2

Genes (5): NXPE4, RHBDL3, SLC16A14, SPCS3, WDR44
Column: 41540_2019_90_MOESM4_ESM.xlsx-BRCA_GeneSets-Unnamed_1376
Caption: of the data, the clusters of co-expression (subsequently referred to as modules, Supplemental Table **2**)  Supplemental Table 2

Genes (6): NYX, OR7E24, RHOB, SLC19A2, SPG11, WDR47
Column: 41540_2019_90_MOESM4_ESM.xlsx-BRCA_GeneSets-Unnamed_1377
Caption: of the data, the clusters of co-expression (subsequently referred to as modules, Supplemental Table **2**)  Supplemental Table 2

Genes (5): OCM2, RIBC1, SLC67A1, SPPL3, WDSUB1
Column: 41540_2019_90_MOESM4_ESM.xlsx-BRCA_GeneSets-Unnamed_1380
Caption: of the data, the clusters of co-expression (subsequently referred to as modules, Supplemental Table **2**)  Supplemental Table 2

Genes (6): ODAM, OR10C1, RIIAD1, SLC22A23, SPTLC1, WHAMM
Column: 41540_2019_90_MOESM4_ESM.xlsx-BRCA_GeneSets-Unnamed_1381
Caption: of the data, the clusters of co-expression (subsequently referred to as modules, Supplemental Table **2**)  Supplemental Table 2

Genes (6): GET1, ODF1, OR10H1, RIMS4, SLC23A1, SPTY2D1
Column: 41540_2019_90_MOESM4_ESM.xlsx-BRCA_GeneSets-Unnamed_1382
Caption: of the data, the clusters of co-expression (subsequently referred to as modules, Supplemental Table **2**)  Supplemental Table 2

Genes (6): OLFM3, OR10H3, RMND1, SLC25A4, SQSTM1, XIAP
Column: 41540_2019_90_MOESM4_ESM.xlsx-BRCA_GeneSets-Unnamed_1384
Caption: of the data, the clusters of co-expression (subsequently referred to as modules, Supplemental Table **2**)  Supplemental Table 2

Genes (6): OLIG2, OR10J1, RMND5B, SLC25A12, SRBD1, XPA
Column: 41540_2019_90_MOESM4_ESM.xlsx-BRCA_GeneSets-Unnamed_1385
Caption: of the data, the clusters of co-expression (subsequently referred to as modules, Supplemental Table **2**)  Supplemental Table 2

Genes (5): OMP, OR11A1, SLC25A21, SRD5A3, XPO1
Column: 41540_2019_90_MOESM4_ESM.xlsx-BRCA_GeneSets-Unnamed_1386
Caption: of the data, the clusters of co-expression (subsequently referred to as modules, Supplemental Table **2**)  Supplemental Table 2

Genes (6): ONECUT1, OR12D2, RNASE4, SLC25A25, SREK1, XRCC4
Column: 41540_2019_90_MOESM4_ESM.xlsx-BRCA_GeneSets-Unnamed_1387
Caption: of the data, the clusters of co-expression (subsequently referred to as modules, Supplemental Table **2**)  Supplemental Table 2

Genes (6): OPCML, OR12D3, RND1, SLC25A29, SREK1IP1, XRCC5
Column: 41540_2019_90_MOESM4_ESM.xlsx-BRCA_GeneSets-Unnamed_1388
Caption: of the data, the clusters of co-expression (subsequently referred to as modules, Supplemental Table **2**)  Supplemental Table 2

Genes (6): OPHN1, OR51E2, RNF4, SLC25A35, SRFBP1, XRN2
Column: 41540_2019_90_MOESM4_ESM.xlsx-BRCA_GeneSets-Unnamed_1389
Caption: of the data, the clusters of co-expression (subsequently referred to as modules, Supplemental Table **2**)  Supplemental Table 2

Genes (5): OPN1MW3, OR52A1, RNF43, SLC26A3, YAF2
Column: 41540_2019_90_MOESM4_ESM.xlsx-BRCA_GeneSets-Unnamed_1390
Caption: of the data, the clusters of co-expression (subsequently referred to as modules, Supplemental Table **2**)  Supplemental Table 2

Genes (6): OPN1SW, OTC, RNF44, SLC27A2, SRP14, YARS2
Column: 41540_2019_90_MOESM4_ESM.xlsx-BRCA_GeneSets-Unnamed_1391
Caption: of the data, the clusters of co-expression (subsequently referred to as modules, Supplemental Table **2**)  Supplemental Table 2

Genes (5): OPRD1, OTOR, RNF103, SLC29A3, YEATS4
Column: 41540_2019_90_MOESM4_ESM.xlsx-BRCA_GeneSets-Unnamed_1392
Caption: of the data, the clusters of co-expression (subsequently referred to as modules, Supplemental Table **2**)  Supplemental Table 2

Genes (6): OPRK1, OVGP1, ROBO2, SLC30A1, SRP72, YIPF5
Column: 41540_2019_90_MOESM4_ESM.xlsx-BRCA_GeneSets-Unnamed_1393
Caption: of the data, the clusters of co-expression (subsequently referred to as modules, Supplemental Table **2**)  Supplemental Table 2

Genes (6): OPRM1, P2RX2, ROPN1L, SLC30A8, SRSF3, YIPF6
Column: 41540_2019_90_MOESM4_ESM.xlsx-BRCA_GeneSets-Unnamed_1394
Caption: of the data, the clusters of co-expression (subsequently referred to as modules, Supplemental Table **2**)  Supplemental Table 2

Genes (5): OR1A1, P2RX6, RORC, SLC35A3, YPEL5
Column: 41540_2019_90_MOESM4_ESM.xlsx-BRCA_GeneSets-Unnamed_1395
Caption: of the data, the clusters of co-expression (subsequently referred to as modules, Supplemental Table **2**)  Supplemental Table 2

Genes (6): OR1A2, P2RY1, RP1, SLC35D2, SRSF10, YTHDC2
Column: 41540_2019_90_MOESM4_ESM.xlsx-BRCA_GeneSets-Unnamed_1396
Caption: of the data, the clusters of co-expression (subsequently referred to as modules, Supplemental Table **2**)  Supplemental Table 2

Genes (6): OR1D2, P2RY4, RPGRIP1L, SLC35E3, SRSF11, YWHAH
Column: 41540_2019_90_MOESM4_ESM.xlsx-BRCA_GeneSets-Unnamed_1397
Caption: of the data, the clusters of co-expression (subsequently referred to as modules, Supplemental Table **2**)  Supplemental Table 2

Paper: PMC6459838 (part 17 of 35)
